Paper: PMC6249510
Gene lists read by software from the paper's tables and supplementary files (Rummagene). Names were converted to human gene symbols, whatever the organism studied; row order is not kept.

Column: Data_Sheet_1.docx-0-Zeng_et_al; Data_Sheet_1.docx-0-Our_data
Caption: 24 genes showed inconsistent DNAm changes between the two studies. See Supplemental and Table **S1**  Click here for additional data file
Genes (20): DYDC1 AQP5 CDC26 EPS15 TMEM100 OSTF1 WNT7A PLAGL1 DCC ORM2 HINT2 LRRC14 C1R SULF1 MSX1 CDK18 INSRR GAB1 WNK3 UTP23

Column: Data_Sheet_1.docx-2-Gene
Caption: 24 genes showed inconsistent DNAm changes between the two studies. See Supplemental and Table **S1**  Click here for additional data file
Genes (12): FAAH SOX18 XCL2 TCEAL3 RPUSD2 MAP4K1 FUCA1 PITPNM2 CIDEB OAZ2 DYRK4 APP

Column: Data_Sheet_1.docx-5-Gene; Data_Sheet_1.docx-6-Gene; fpsyt-09-00594.nxml--Gene
Caption: 24 genes showed inconsistent DNAm changes between the two studies. See Supplemental and Table **S1**  Click here for additional data file
Genes (14): MAP4K1 RPUSD2 CIDEB TCEAL3 PITPNM2 DYRK4 RMND1 FUCA1 APP CDK11A SOX18 FAAH OAZ2 XCL2
